Paper: PMC6962092
Gene lists read by software from the paper's tables and supplementary files (Rummagene). Names were converted to human gene symbols, whatever the organism studied; row order is not kept.

Column: 41388_2019_Article_1005.nxml--C1-FFLs_in_K562
Caption: states could distinguish the LAML patients with different survival times (Fig. 6c and Table **1**)  The chromatin states and functions of FFL signaturesTargetABL1BRCA2UBA52INO80CCCT4
Genes (6): ELK1 HCFC1 MYC THAP1 YY1 ZNF263

Column: 41388_2019_Article_1005.nxml--Functions
Caption: states could distinguish the LAML patients with different survival times (Fig. 6c and Table **1**)  The chromatin states and functions of FFL signaturesTargetABL1BRCA2UBA52INO80CCCT4
Genes (5): ABL1 BRCA2 CCT4 INO80C UBA52
